Paper: PMC9745704
Gene lists read by software from the paper's tables and supplementary files (Rummagene). Names were converted to human gene symbols, whatever the organism studied; row order is not kept.

Column: 12931_2022_Article_2272.pdf-5-APP
Genes (5): ATP5MK, HP, ALB, CP, SERPINA1
